Paper: PMC5832900
Source: Rummagene, which extracts columns of genes from supplementary tables. Genes are given as human symbols even where the study used another organism, and not in the table's order.

Column: PRP2-6-e00388-s001.docx-0-Gene
Caption: primer efficiencies determined for each using a 10‐fold dilution series of pooled cDNA (Table **S1**)  Click here for additional data file
Genes (7): ABCC5 GUSB HPRT1 RPL37 SLC25A37 TMEM123 TMEM129

Column: PRP2-6-e00388-s001.docx-2-Gene_Symbol
Caption: primer efficiencies determined for each using a 10‐fold dilution series of pooled cDNA (Table **S1**)  Click here for additional data file
Genes (93): ABCC5 ACBD6 AIM2 AKAP7 ARHGAP15 ARHGAP5 ARHGAP9 ARK2N ARMCX5 ATL2 BAG4 BEX2 BTF3 BTF3L4 CCDC91 CCNJ CCR7 CD200R1 CD44 CERS6 CFAP68 CLNS1A CNOT2 COMMD10 CREBL2 DCAF17 DCP1A DNAI4 DPH6 EIF2A EPC2 EPPK1 FASTKD2 FRYL FUS FYTTD1 IKZF5 KAT6B LDLRAD4 LNPEP MAGED1 MAML2 MAP10 MED9 MRPL30 NDUFS4 NDUFV2 NFE2L3 NIPSNAP2 NRIP1 OXLD1 PFDN5 PNKP POLG POLR2M POMT2 PPIL4 PTAR1 RBM12 REM2 RPL13 RPL21 RPL24 RPL37 RPL38 RPL9 RPS11 RPS29 SELENON SELL SERTAD2 SINHCAF SLC25A28 SLC25A37 SLC38A12 STARD3 TAS2R41 TBCA TFDP1 TMEM123 TMEM38B TOMM7 TPP2 TRIM44 TYK2 UBIAD1 UBR2 USF3 ZBTB24 ZC3H12B ZNF626 ZNF844 ZNHIT6
